Paper: PMC3056572
Gene lists read by software from the paper's tables and supplementary files (Rummagene). Names were converted to human gene symbols, whatever the organism studied; row order is not kept.

Column: v1.xml-Table_1-Protein
Genes (5): CACNA1B CACNA1D CACNA1E CACNA1F CACNA1S

Column: v1.xml-Table_1-Gene
Genes (7): CACNA1A CACNA1B CACNA1C CACNA1D CACNA1E CACNA1F CACNA1S
